Gene lists read by software from the paper's tables and supplementary files (Rummagene). Names were converted to human gene symbols, whatever the organism studied; row order is not kept.

Genes (411): ABCG4, ABHD13, ABI2, ACSL3, ACTRT3, ACVR2A, ADCYAP1, ADGRB3, AEBP2, AGMO, AGO3, AIFM1, AKAP1, ANKFY1, ANKRD17, APC, APOBEC4, ARID1A, ARMC1, ARMCX1, ARPC5L, ARPP19, ATG7, ATL2, ATP10D, ATP1B1, ATP2B1, ATP7A, ATXN7L1, BRINP3, BRMS1L, BRPF3, C17orf75, C18orf54, CALML4, CAND1, CARM1, CBLB, CBX5, CCDC149, CCDC85C, CCNT2, CCT3, CDK17, CDYL, CEP41, CHUK, CLPB, CLSTN1, CNDP1, CNOT1, CNOT2, COPS2, COPS8, CPEB3, CREBZF, CRIM1, CSNK1G1, CSPG5, CTNNA2, CTSV, CYTIP, DCUN1D3, DENND5B, DESI2, DNAJB13, DNAJC6, DOCK2, E2F1, EBF3, ECT2, EIF4E3, EIF5B, ELF2, ELK4, ELL2, ELP4, EMSY, ENPP5, EPOR, EPSTI1, ERC1, ERO1B, EYA3, F3, FAM168A, FAM199X, FAT1, FBXL4, FBXO28, FBXO30, FBXO8, FBXW7, FDX2, FGFR2, FHIP2A, FNBP1L, FOXO1, FOXO3, FOXP1, FPGT-TNNI3K, FRMD4A, FUBP3, FZD4, G3BP1, GABPB2, GALNT18, GARRE1, GFPT1, GLIPR1, GLUL, GNA13, GON7, GPM6B, GPR155, GPR22, GRAMD4, GRHPR, GTPBP8, GTSF1, HDAC4, HEY2, HHEX, HIPK2, HLF, HMGCS1, HNMT, HSP90B1, IFNLR1, IGF1R, IL6ST, INPP4A, INPP5B, ITPR3, JMY, KANSL1L, KAT6A, KBTBD6, KCNMB4, KIAA1755, KIF4A, KLF12, KLF7, KLK15, KMT2C, KPNA3, LACC1, LAYN, LELP1, LHX8, LIF, LMO2, LONP2, LRMDA, LRP12, LRRC19, LRRC40, LYPD6, MAFB, MAP1B, MAP2K6, MAP4, MARCHF3, MAT2B, MBNL1, MBNL3, MBOAT2, MCMBP, MEF2C, MEF2D, METAP1, MFSD6, MGA, MID1IP1, MMP16, MMP19, MOSPD1, MPZ, MSI2, MSMO1, MTMR2, MTSS1, MYBL1, MYCBP, MYH10, NAA50, NCOA1, NDNF, NDP, NF2, NFASC, NFIA, NFIB, NFIC, NLE1, NLRP3, NOVA2, NRF1, NRXN3, NUCKS1, NUDT3, NUP210, NUTF2, NXF1, OPCML, OTUD4, PA2G4, PAX5, PAX6, PCDH12, PDE3B, PDE4D, PDPK1, PDS5A, PDS5B, PDZD11, PEX16, PFKFB3, PFN2, PHF19, PHF20L1, PHIP, PHKG2, PHLPP1, PIK3C2A, PKNOX1, PKP4, PLAGL2, PLCE1, PLEKHA3, PLEKHH1, POLR1C, POLR3E, POMP, POU2F1, PPP1R15A, PRDM1, PRKACB, PRKCE, PROKR2, PRR14L, PSD3, PSMA5, PTBP2, PTS, PURA, PURB, QTMAN, RAB10, RAB8B, RALGPS2, RAP2A, RASA1, RASSF4, RBBP4, RBM20, RBMS2, RBPJ, RC3H1, RCN2, RELCH, RERG, RFTN2, RGS1, RGS9BP, RHOB, RIMS3, RNF145, RNF217, RNF34, RNF4, RORB, RPS15A, RPS6KB1, RRAS2, RSBN1L, RUBCN, RUBCNL, RWDD1, RYBP, SACK1D, SCAF8, SCARB1, SCN1A, SCN2A, SCN3A, SDC2, SECISBP2L, SELENOT, SEPTIN4, SEPTIN6, SEPTIN8, SESN3, SETBP1, SGMS2, SH2B3, SH3D19, SHOX2, SIAH1, SLC23A2, SLC24A2, SLC25A32, SLC35F1, SLC37A3, SLC39A1, SLC4A4, SLC8A1, SLCO1A2, SMARCD1, SMOC1, SNCA, SNX24, SORBS1, SOX11, SOX6, SP1, SP3, SPATA13, SPPL2A, SPRED1, SPTLC2, SREK1, SRGAP3, SRP19, SRPK2, SRSF10, SSRP1, ST3GAL1, ST8SIA3, STIM1, STK39, STYX, SYAP1, SYNCRIP, TAOK3, TBC1D15, TBC1D17, TBC1D4, TCERG1, TENT4B, TENT5A, TENT5C, TET3, TGFBR2, TGFBR3, TIAL1, TMC5, TMED7, TMEM170A, TMEM178B, TMEM47, TMEM64, TNNI3K, TNRC6B, TOP2B, TRMT2B, TRPV2, TSC22D1, TSHZ3, TSLIG3A, TSPAN5, TWIST1, TXLNG, U2SURP, UBE2A, UBE2W, UBXN1, UCP3, UHMK1, ULK2, UQCC1, USP16, USP42, USP6NL, VAMP2, VAV3, VHL, VMP1, VPS39, VTI1A, VXN, WASL, WBP1L, WDR26, WDR43, WDR62, WDR7, WDR77, XKR6, XPR1, ZBTB10, ZBTB18, ZBTB4, ZBTB40, ZBTB41, ZC3H6, ZCCHC14, ZEB1, ZFHX3, ZFP3, ZFX, ZIC1, ZNF207, ZNF395, ZNF507, ZNF706, ZSCAN12, ZSWIM7, ZXDA, ZXDB, ZZZ3
Column: Table_1.xlsx-TargetScan7-Target_gene
Caption: downstream targets by interacting with the 3’ untranslated region of the respective mRNAs ( **Supplemental Table 1**)  Click here for additional data file

Paper: PMC8567101
